Paper: PMC4967217 (part 1 of 2)
Source: Rummagene, which extracts columns of genes from supplementary tables. Genes are given as human symbols even where the study used another organism, and not in the table's order.

Column: supp_bgw066_Supplementary_File_1_151127.xlsx-Case1_CHCOSK001-Unnamed_5
Caption: Supplementary Data
Genes (1750): PCDHGC5 OLFML2A PCDHGB1 HPD RHOBTB2 NPR2 RANGAP1 PDCL ABCB9 RSPH4A HEATR6 SSBP2 SLC4A3 LY96 CNKSR2 CACNG2 NLRP10 TCHH PRR19 CACNA1A PPP1R15A GATA1 SEL1L2 NRROS FNDC3A HNF1A SLC7A6 OLFM2 INSC CRYBB2 PTPRU ESPN SYNDIG1L ZNF254 KLHL24 ZNF570 RTL1 SUN2 IFNL3 TOP1 CBL COL1A2 RSPO1 MUC2 MYO9A EXD3 SAMD4A GLOD4 SVIL HTRA2 ZNF831 ZNF547 CLCN7 LCOR NCOA1 ABCC11 CCNB3 FAM178B PCDHGB3 BRICD5 TLR7 KIR3DL1 FGFR1 STXBP2 ARHGEF9 SLC38A8 KCNA3 DNAH11 GPR50 PLEKHA7 PRTN3 PIK3C2G EXOC1 FGD4 GPR158 LIFR CILP FCAMR BACE1 CCDC185 GP1BA SCN1A HMCN1 FAM120B GMPR PLIN3 MYO18A BCAP31 ZNF732 NEB ODAD4 OTOP2 IFT54 ZNF696 GABRQ ARMCX4 CWH43 RGS12 ZNF512B FILIP1 DLGAP4 IVL C2 GPR37 CDK19 POLE FOCAD COPS7A CPA2 CDKN2A KMT2C CDK5RAP2 CERT1 KIF5C OR4E2 LRBA DIPK2B IHO1 PPP1R3A TTLL3 ADAM28 PCDHGA5 MKI67 NHERF2 FIRRM ATIC GK2 TEAD1 MAP4K3 ZFP57 RSPO3 UTRN RPUSD3 RADIL ATG16L2 MAGEA3 NLRC3 MROH2B MUC19 LRP5 PCDHB8 RELCH ITGA2 KLB GRK7 GAPT DZANK1 SLIT1 GALNT6 SH3BP1 MYH1 USP15 FNBP4 PEX39 CUL3 DNAH10 ZNF345 NID2 CHD2 NLGN4Y PCARE DTNA SREBF1 MYO16 RNF169 OR6C4 AVPR1B AHRR VKORC1L1 MOCOS ARAP2 KRT20 CCDC17 DDX24 TARM1 CAMKK1 NPC1L1 CD8A HOXA13 ITGA2B SRRM4 PAX9 TNIP1 DIP2B GATA3 C2orf42 SPPL2B PPRC1 MCF2 PRKD1 IFNB1 STX19 CPSF1 GAS2L2 LAMA1 ACMSD LRRTM1 PRPF3 PNISR SORBS1 DLX6 HERC3 TSPOAP1 ADGRG3 GPATCH1 PDE5A RELB ANO1 KCNG2 DIPK1A EYS KLC3 ARL4D RASSF1 POLR3B ZDBF2 PCDHA2 EIF4G1 CACNB2 PPA1 GREB1 GOSR1 EEF2K RIPOR1 DUSP10 RNF112 HOXB2 TCN2 EXOSC5 BEND2 SYT8 MYO1G KRT82 PLPPR3 TMEM185B ECM1 MED13 LMO7 C16orf82 FAN1 NHS TAOK1 TIAM2 NINL KCNAB1 MAPRE2 FNIP2 DYNC2LI1 CD40LG KRTAP10-7 TLX1 HOXA9 FLG2 TSACC FAM89A KLHL20 B3GALT2 ATP1A2 HOXC11 SAGE1 REV3L PIGL BEST3 HTR1D USP6 NDE1 NWD1 PUS7 MCOLN3 TRIM68 GALNT3 CACNA1G GATAD2A ABCA3 ZNF418 TEX44 PTK7 INHBA PIGR HTRA1 USP9Y TNRC6B KMT2A ZNF726 CASS4 ADAM33 PLEKHG1 DNAH9 FSIP2 ERAP1 GPR107 SLCO1B1 NGFR MAP7D1 MAOB TCP11L2 ELMOD2 RALGPS1 SLC45A1 MRAP TMEM132B ALDH1L2 DLGAP1 HNRNPU SUPT3H UNCX KIF7 SLITRK4 CDH24 PDE6A GRIK5 ACSS3 GPR179 CSMD2 TEPSIN ZNF429 SARDH VPS13C TSEN54 DLK2 HTT LMLN CSDE1 PKHD1L1 RALBP1 RIGI ARHGEF6 FAM228A MICU3 ACKR1 ZNF217 TEP1 PPM1N UBXN11 PKN1 PCDHGB4 ITGAD OR9A2 PIANP ZNF253 ABHD12 OPRD1 MUC4 MAP4K4 ZNF829 TM9SF1 GRXCR1 ZFHX4 NKRF WARS1 RABGAP1L PCDH18 FMO5 MICALL2 MYBPC2 PHC3 SMCR8 ZNF620 BTN2A2 PRB3 RAD54L SLC9A9 ZNF875 SOX7 C2orf80 XRRA1 ORC1 PRICKLE2 ZNF816 DUSP7 ZNF175 TRIM16 SMARCA1 ITPKB CEP63 EIF4ENIF1 ARHGAP40 NUFIP1 KIF9 HCN1 EPHB1 CABIN1 HAUS7 MYH6 ZNF431 SRMS MDGA2 SH3RF1 PAGE3 SRFBP1 CCDC54 WIF1 NR5A1 TMEM132E FOXRED1 ZNFX1 SYNE2 HAP1 WDR90 DHRS7C SHROOM2 ROS1 TNS1 INA ETV3 UBFD1 KCNC2 TMPRSS9 TRPM4 SGTB CLPP ZHX1 LRTM3 ZNF71 CDH18 NBAS COPB2 IGF2BP3 BNIP3L MXRA5 TRIOBP SCO2 TGFB1I1 NANOS1 NDST3 CNGB3 SPATC1L NES MAGEB18 CPN1 FBXO42 PRDM2 ZNF530 DSC3 ARHGAP39 CACNA1C KRT12 C1QL2 CORO2B HECTD1 VWA5B2 CAP1 RAG2 TRIM42 MTOR ZNF518A STIM2 SRF KCNT2 PRDM16 SKAP2 FRMD4A CD109 ZNF677 ALK SPAG16 HOXA11 KLF17 DIDO1 ALLC NEXMIF SPEM2 TUT1 BICDL2 SEC24B KIFC3 HLA-C SLC26A11 OR5A1 CENPH MLLT6 STIM1 PCDH1 ADIPOQ OBSCN TRIM71 PRR16 SYP HMX2 JADE2 C3 DSG1 APBA1 IL12B NCAM1 RANBP9 CRB1 POLR2A CLASP1 EML6 TUBGCP3 SLC30A2 NOCT PPAT ACSL4 RYR3 CNBD1 ACKR3 PRUNE2 ATL3 FBXO40 ZC3H7B ACOD1 CYFIP1 FLNB PLCL1 ABCB6 SHANK1 SLC32A1 ZNF628 GASK1A ADSL SMO PCDHAC2 ZFR2 AP5B1 WSCD1 RESF1 MAPK14 LLGL1 TMOD1 C10orf71 TECPR1 POLL GPR78 MTMR4 PTPRR CALHM2 PHF14 P4HTM PTH2R NKX2-8 TICAM1 AOX1 SLC23A3 CNTN3 GALNT13 LIMCH1 ZKSCAN2 SBSN TREX1 PLA2G4A CLEC17A ABHD5 IQCN DNAH8 SERPINI1 OR5K3 KRT71 SHPRH ZZEF1 WFDC3 CNKSR3 ATM MUC17 CLCN1 KIF19 ZMYND8 KCTD3 ZNF423 BMP4 PTPN9 IFT81 GPR84 ZIC3 NCKAP5 ZNF148 DNAH12 DSC2 CNTNAP4 A4GNT SMC2 LHFPL1 TFRC WNT1 SOX3 EXTL3 NCR1 CRNN CAPN14 ZKSCAN1 PHOSPHO1 PPME1 POLM ARHGAP36 ECPAS RHBDF2 GRAMD2A DNTTIP2 TEX13A IRF2BPL IRX1 PAXIP1 PML SH3TC1 THUMPD1 MFGE8 ADAM32 GIMAP6 MGAM APC2 PCDHA5 ICAM5 C11orf42 CTNND2 ZNF85 ZNF75D EGR4 SPATA20 SPTBN1 SLC11A1 SZT2 PIP4K2C PRRT1 PCDHB5 SMG5 TCF23 RNH1 NTN1 RLF SALL3 TMCO1 ACY1 KPLCE OTOA ZNF420 CLEC14A RINT1 MRTFA GABBR2 FMN1 ADAMTS20 SPATA4 TAS2R14 AQP2 SHISAL1 DHRS4L2 HECW2 SNRNP200 ZNF763 SYNE1 ZNF571 TRERF1 WDR81 HAS2 CUBN CYLC2 ADAMTS1 FNDC3B PTK2B CEMIP2 HAND1 KIT UNKL HRH3 SV2C ASPDH LRP2 DRP2 DMD TIGAR BIRC6 FAR2 UPRT XIRP1 NUMA1 ZNF648 OSTM1 OTOP1 AQP4 SLIT2 PGLS SLC12A3 NKX2-2 ARFGEF1 VTCN1 OR5D13 ADGRV1 CNTN2 APOLD1 UCP1 PCDH8 SERPING1 GALNT17 N4BP3 HOMER3 SETX TTC38 B4GALNT3 TRPM8 UNC80 CACNA1B TAAR5 NXN UBE3B HOXC12 PXDNL MS4A7 BAHCC1 HTR1F HDAC9 ADRA1A ANO7 CGN CDKN1C NLRP9 KLHDC3 FOXP1 GRM2 SLC2A5 GRM5 HRH1 AKAP8L MYO1H KLHL14 DSCAML1 SVEP1 SLC4A1AP FAM120C DYNC1H1 MAN2B1 ZBTB38 SCRIB NYNRIN KL ARID3C ARID2 TMPO H3C1 WASHC4 EBF1 ZNF112 PITPNM2 CLSPN ZSCAN29 HELB TRIP11 COX15 HS6ST2 KRTAP13-2 ZNF33B ODAD2 PTP4A1 ATP8B2 KCNAB3 HLF LCA5 NPEPL1 KCNF1 APOB CASP8AP2 PTCRA NOL7 SCUBE1 COPS4 TMEM215 PRSS37 RPE65 PHEX ICOSLG GPR135 KLHL34 TGIF2LY GDF3 USP5 ADAMTS16 S1PR3 P2RY13 WWOX ZNF836 ZBTB42 BCOR DLL4 CD80 ZMAT1 MAP3K11 DNER RALGDS CES3 CMTM6 SLC12A5 KIF22 KANK3 NRIP3 DGKH KCNJ15 POLR3A SLC12A1 ZNF417 SC5D LRP1 SEMA5B ALAS1 TENM2 CREB3L3 ULK2 CEACAM20 CTNNA2 DSCAM LRIT3 C4BPB PPM1D TRIM45 WDFY4 POM121L2 STAC2 EML5 SNED1 OVCH1 PELP1 ULK1 MS4A14 OR5T3 FGL1 GJA3 OR7D2 PTCHD4 GJA10 CHD8 RXRB WDR91 HUWE1 TMEM94 PCDHA13 H1-6 KRT74 GAB4 FAM186A OSBPL7 CAPRIN1 APCDD1 SLC44A4 CCDC120 NAV3 AJUBA CRX TNFRSF25 SOX30 RIOK2 KLHDC1 CXCL12 CELSR1 TSC22D2 CD163 NLRC5 LAMA4 GPR156 RNF103 ELAVL3 CLDND1 RC3H2 OR2A12 WDR97 ADAMTS17 NTRK2 GLI1 PCDHGA11 PCDHGA6 TTC17 KCTD19 L3MBTL1 WBP1 CTNNBIP1 KIF3C BOC SLC6A19 MSL1 PADI2 SRRM2 CTSK ERBB4 DAPK1 FBN2 TMCC2 SRARP AHR U2SURP ABCC9 SETBP1 INPP5K ZNF716 MAP3K1 GABRA2 RLIM THY1 MOCS1 CARF PLXNC1 IFT122 TMEM132D SLC16A2 ZNF425 POU6F2 RNF114 DYRK2 DCUN1D3 KCNK18 GPX6 CDC6 HS6ST3 CRYBG2 HTR1A SEPTIN4 PEG3 RAP1GAP2 DDN ZNF536 HPS1 MPRIP SAG HAND2 ZEB2 FRMD3 CIITA ADA2 ZNF727 ATP2A1 ZNF608 EPG5 FZD5 IGDCC4 DTHD1 SPATA31H1 SBF2 TBC1D9B RDH5 KRTAP10-5 GRM7 ATP12A SLCO1B3 ALDH18A1 MYO6 NTNG2 GOLGA3 EGLN3 ATP1B4 SYNPO2 FAM151A FHOD1 TET1 AGL SLC7A4 CTNNA1 KDM5A COL6A1 SHROOM3 ASCC3 GBX2 TRPV5 GRIP2 JHY PAX5 SNX18 KCNMB1 CHTF18 ADAMTS4 GAB3 MYH15 CACNA2D2 CELF1 SPMIP2 MBL2 PNMT PERM1 TNFAIP3 FAM167A ZNF92 GBP6 SUGP2 PLXNA4 PPM1F USP2 SSUH2 NCOA7 UBE2Q2 NHSL2 PRPS1 RIMKLA CYP4X1 DET1 LOXHD1 CDK12 ATP6V1B1 DLGAP2 BPIFB6 LHX1 IRS4 XPR1 PKD1L1 FABP9 ROBO3 ZNF776 PSEN1 PPP1R16B MEST IRX4 LRP1B TRPM7 PHLPP1 CILP2 MPDZ C5AR1 PTCH1 TRIM9 KRTAP10-12 CHRD MAT1A CDC42BPB ARMC2 SOS1 REM1 PADI4 KCNU1 FGF3 LSP1 RASGRF1 AMER1 ABCC2 PDE2A CYP26A1 CEP120 LIN54 ASAP1 LPIN3 PEAR1 MCRIP1 ZNF107 NNT ZNF407 TDRD12 UTY DENND4A RP1L1 NOL4 VSIG10L MRPS9 GRIK4 PPP2R5C GAD1 GJA8 EYA4 LRPAP1 ROR1 DUOX1 OR13G1 SETD1B CTNS NAA35 OTOG DGKQ ACOX2 GLIPR1L2 ZNF121 MCCC2 ZNF445 EVX2 ZRANB3 OR1L8 NLRP5 TP53BP1 VWA2 TEX13B EFNA4 FANCM TBXT IL16 FCHO1 GRHL1 DHX37 TEX55 B4GALT3 NIBAN3 ZNF804A ZNF613 AKAP13 KIF5A ZNF91 TDO2 CDC37L1 DHX35 OGDHL C6orf120 ZXDC DLEC1 TLR6 SIK3 MUC16 PLEKHO1 TTC7A ZNF770 TAF3 FYB1 PROKR2 GFOD2 KIAA1614 DOCK2 HOXB8 HLA-E SACK1F SDK1 CDC45 CFAP91 PGLYRP2 TAP2 HIF1AN CAMTA1 MAGI1 HGD LEAP2 MAGI2 HRNR CDH23 ABCA7 ARHGEF18 KRTAP1-1 GPN2 YPEL1 NBEAL2 PSMC4 KCNH6 SPPL2C KATNAL1 PARM1 GUCY2F INSYN2B AKAP3 NEMP1 KPRP UBQLN4 A2ML1 DMTF1 SBF1 WT1 CFAP251 PODN TNFRSF19 FNDC1 FPR3 ZZZ3 FZR1 TUBGCP5 FAM194C LPL RGS8 MAP1B TASOR2 RRBP1 PCDHGA3 KRT36 FOXB1 CFAP20DC APEH WNK3 ITGA11 ABCA6 NCF4 MTCL2 WDR44 KRTAP10-10 BOD1L1 MTMR7 DIP2A TLE3 SERPINB11 GUCY2C RASSF10 XRCC5 KLHL35 FMN2 UNC5A MYH7B SYBU MAGEC1 TENM1 UAP1L1 TRNP1 TNFSF18 KCNN2 RAB11FIP1 FRYL RHOJ ARHGAP35 ZNF687 SLC22A7 TPO INPP5D HCRTR2 ACTL8 ZNF626 NOAZFP CUTA ZNF555 SPATA2 NOP58 NETO1 COL4A6 SLC43A2 TLR9 UNC5D PIEZO2 MMRN1 NR2C2 KRTAP12-3 FLG FTCD ARID1A NAT16 ZNF101 NDUFS3 ASAP3 ISL2 ZNF114 POTEM CLIC6 PARP10 AGTPBP1 CPED1 TRIP10 SFTPC SPRR3 FAT3 APOBEC3F KIF13B PSMC3 ZEB1 ZNF283 BRAF SMAD5 SCN9A CGNL1 PCK2 LTN1 TGM5 DNAJC5 SDCBP2 EGF TIE1 ADRA1D HIVEP1 STK36 SPECC1L NF2 OR2C3 ANKRD42 ADCK2 CDAN1 ARRB2 EDA2R REN CEP152 ZNF622 KAT6A UGDH SCN4A DSEL ACAP3 LRRC46 PCM1 CHD3 AMZ1 SCNN1B TIGD3 EXD2 POLD1 SMARCAL1 MOV10 NTRK1 SARAF DMBT1 SKIDA1 NCCRP1 CTIF OR10A6 GABRA5 PMS1 BCO1 DISP2 RGL2 NPAP1 SORBS2 TM9SF3 NOTCH3 MICAL2 ZPBP2 SLC36A2 TUT7 KCP HERC2 PIP4K2B NCOA5 SLC2A2 ACTL9 MYH10 CLN8 OTOF ZNF184 PTK6 GRIP1 VWF FOXS1 PCNT HYDIN MIA3 GDF7 BLTP1 C12orf56 ZNF729 OR2T4 ASB18 ENO2 CRELD1 JPH3 CHGB ZNF81 MAPKBP1 PRDM8 KCNC3 SCAND1 CAV1 LRRK2 TMEM74 WDR25 MMP21 NFAM1 OR10S1 ZNF680 TRAIP ZNF778 PCDHGA8 UGGT1 IBTK AKAP11 JAK3 LRRN2 ERN1 HHIP ADH1B CRYGB OR1N2 CHMP6 POLE2 ARHGEF17 GON4L GNL3L PRKDC E4F1 NFKBIL1 PFKFB2 UBR4 OTC CARS1 KAT8 DNAH1 TIPE3 THOC6 ZNF17 ZNF462 ZYG11B EPHB6 AKNA RYR1 SLC49A3 ATN1 LRRIQ1 LGR5 DHX32 CCNL2 SMARCB1 BICRAL EHMT1 FOXD3 TRIM54 ADRA2B RASIP1 FREM2 KRT1 ZNF440 VWA5B1 UMOD COL23A1 MYO3B TNKS PLEKHG4 PRKAA2 DNAI3 PCCB HSH2D SLC25A34 NLRP12 ZNF202 FAM13B SYT4 MOV10L1 SGIP1 MED23 ZNF415 ZFPM1 DHX9 VEPH1 TRPV4 SLC6A11 SMAD1 LIAT1 RSF1 AHDC1 TECTB NSD1 KCNA4 ERICH6 AIPL1 KCNN1 CNNM1 CCDC74A KLC4 ZNF44 DNAH2 LYVE1 MFSD1 ADAM29 STARD9 DCAF8L2 ACADVL CAPRIN2 LGALS12 LRP12 TNFSF9 TET2 ZNF672 CYFIP2 COL25A1 BRF1 ZNF678 ZNF140 COL8A2 ARC FAM193A ZNF624 EFCAB11 ZNF708 MUC22 MB21D2 MMP16 LBP ARID4B FEZ1 VXN DDX47 SPP2 SYNE4 VLDLR TAGLN2 ADGRF3 SCUBE2 PLAC9 PRRC1 STX8 ARMC5 KHDC4 RRM1 FREM3 RUBCNL TFAP2C SH2D4B DAZL PLAU ZMAT3 PCLO PREX1 NMUR2 ANGEL1 AIMP2 ACLY TCERG1 ZNF200 FMR1NB SPTA1 CWC25 TNIP2 ZNF98 RXFP3 C1orf94 COL6A5 MR1 PLEKHG7 ITGA7 CLCN5 CLINT1 ZNF827 LILRB1 ZSWIM8 ATP2B1 OAS2 COL7A1 METTL24 WBP2NL PLAGL1 KIF26A KRT34 ICOS ZNF43 CPS1 FLT3LG RASL10B CALCOCO1 ATF6B IGSF10 VPS13B LIN9 GOLGB1 ACHE TMED3 CSPP1 TBC1D23 SP5 TAF8 TPST1 RPL14 CLIP1 ENTPD2 SCGB1D1 RBMXL3 SCARF2 ROCK1 USH2A HMMR METTL6 CYP2F1 CCER1 MYOZ1 PRG4 ZNF736 CIC PTGES3 NKX2-5 IGFN1 OR2T27 SPTAN1 RASAL1 ARMCX1 INPP4A ABCB1 CCL19 AKR1A1 IGSF22 RPAP1 POLDIP2 SLC67A1 RGS22 SYNGAP1 LUM BHLHE22 ZNF683 RNPEPL1 ACP6 SH2D6 PLEKHA6 ZNF473 NGEF FOXG1 METTL22 C2CD2L PIWIL4 UNC45B LLGL2 MORN5 TNFSF8 FNBP1 DOP1A PCDHB16 MUC6 ZNF224 GSN HS3ST2 MYH4 GNAT3 TRMT1 LATS2 GOLGA1 FAM161B MFSD8 OLFML1 QRICH2 PKD1L2 DHX36 INPP5J CC2D1A USP34 KRTAP20-2 NKX3-2 REPS1 ZNF33A PSD3 CBR4 BMAL2 NPHP4 FASTKD5 ATP7B ZNF709 R3HDM2 CHGA CCNT1 IKBIP KAT5 KDM6B COMMD10 MINDY4 ITLN2 TTN A2M MACROD2 RHOBTB3 HNRNPA2B1 ZBTB7C GNAS STAB1 SI VAV1 HNF4G ATAD2 YLPM1 QSOX1 FRMPD3 ANKRD60 AAR2 CRACR2A EOMES RYR2 BCAM ACO1 TAS2R1 KRT76 CYP26C1 MAPK12 MRPS18C EPDR1 LOXL3 PCDH10 TAF1L PLEC ABCA2 BTBD17 NKX2-4 OR2AK2 LRG1 FRMPD1 PLXND1 TPRX1 STRIP2 PSTPIP2 SH3GLB2 ST8SIA1 DAOA EIF2AK4 MRM2 MYLK ZNF326 GRIN2A RNF10 MROH8 ATF5 ZNF34 FAM163B OR7G1 HMX1 CAMK2A MROH7 RAC2 ADCY8 RPF2 EMILIN2 IQCH RAB30 TAS1R2 POFUT4 PEX14 SLC17A3 ZNF516 UBA1 SLFN11 PFKFB4 EXOC3L2 CD22 PDE4C OR4D1 CALY TRAF4 UMODL1 ITSN1 HEYL OR13F1 GABBR1 EPB41L1 BCORL1 NDST2 PSMB7 TTK OCSTAMP SNX30 KRTAP23-1 SALL4 BRWD1 EPPK1 TRIR MAF1 NEU2 ZBTB22 RTL8B ABTB2 MUC5B KIAA1671 POTEH UBN1 OR8H3 TBC1D8 PPP6R2 KLHL32 WDR43 SLC44A5 MSR1 ZNF367 SLC41A3 TOX2 COL6A3 TP63 LBX2 PTX3 PACC1 RALGAPA2 METTL3 CDC42EP1 CTNND1 NEMP2 BRINP2 ACTBL2 CFAP74 BIK CUL4B TNRC18 LRP4 ANAPC4 NEK6 HRC ZNF814 PARD6A CHRNA9 RAPSN MGAT4C TGIF2LX RPAP3 ADHFE1

Column: supp_bgw066_Supplementary_File_1_151127.xlsx-Case2_CHCOSK003-Unnamed_5
Caption: Supplementary Data
Genes (243): KIF2B BTNL2 OR5B21 OR5K1 NUCLEOLIN PIK3C3 DDX47 CDYL2 NPLOC4 HLA-DRA ITIH6 CABIN1 MUC4 EPG5 RC3H2 FASTKD5 PMPCA CABCOCO1 RIPK3 OCRL NPAS3 SATL1 RING1 UGT2B4 CDK17 DCAF12L2 ABCC8 DNAJC30 TM4SF19 CREBRF PPP1R18 KLC4 LAMA2 IQGAP1 LHFPL5 FBLN1 MED15 DPH7 SNRPC CHRDL1 JMJD1C SYNE1 RANBP9 CRYAA OGDHL SLITRK1 RASGRF1 JADE3 PITX2 NETO1 DCAF17 PLXNA2 SRY RTL8B F8 GBX1 ERI2 PLCB1 TSPAN7 FASTKD3 BCS1L DUSP11 TOGARAM2 SIK3 POM121 ADGRF1 MAP3K2 KCNT1 HS6ST2 FLNA KCNN1 ACSM2A SLC5A6 PAQR6 GPX5 DNER CELF4 SRPK1 CCDC60 MAGEE1 NECAB3 PGBD1 C12orf43 SSH1 IL6R MICA ZBTB45 MLNR CCDC24 ESF1 TRMT5 MSTN CXorf65 PPIG NELFE NMBR RNF44 DMD GRIN3A EBF4 HLA-DRB5 ASB11 MTMR11 HDAC8 CLMN GRID2 MICALL2 KIAA1210 EPM2A TGIF2LY TNFRSF11A ACTRT1 PRSS41 ZKSCAN3 AGAP4 PLXNB3 MRPL30 CDSN LY6G5B ANKRD28 CDK18 SLC6A15 CACNA1F WDR97 LRP1B USP50 MUC22 CDX4 TXLNB USP51 TKTL1 MAP4K2 TERB1 PEX6 BTN3A3 LRRC15 MEGF8 ADRA1B TRPC3 YIF1A TTC28 KIF4A LIPG SLFN12L NTNG2 TNPO2 LRRTM1 CALR3 EPHA7 FGD2 OR2T27 ZNF354B ASXL3 BICDL1 CNDP1 CACNA1B BTK EPHA6 C6orf132 MUC2 XIRP2 WDR7 TEX13A KRTAP10-11 ITLN2 ZBTB41 KRT31 CATSPERT RREB1 CEP120 OR52J3 UBC MEX3C TMCC2 VAX1 XKRX C1orf54 ANKLE2 MCC TULP1 SAMD9 LRRC37A2 UPK3B MACC1 STARD9 GABRA6 ARAP3 PKD1L2 C4BPA C3 PCOLCE DSP PIP5KL1 RYR2 ZKSCAN8 BYSL ATP2B3 RRAGB ECI2 ZNF460 LAMA3 OR2L13 ZNF484 ANKRD35 ITIH2 KCNQ2 H1-4 DNAH10 U2AF2 FGD4 TBC1D7 HUWE1 PRSS16 LOXHD1 GDF10 MCUR1 OLFML2A KIAA0319 PIGN C10orf71 TNXB TLL1 DOCK9 POM121L2 TAF4 BRAT1 CARMIL1 TAF4B NR1H3 GNL1 PCYT1B TMEM131 DNAH8 AP3B2 CYLC1 AMPH WDR46 SART3 PAPOLG MTCP1 ARHGAP36 CCN1 PAPPA2

Column: supp_bgw066_Supplementary_File_1_151127.xlsx-Case3_CHCOSK004-Unnamed_5
Caption: Supplementary Data
Genes (778): SNAP47 TWSG1 ANK2 MUC17 C3orf49 LNP1 RIMS2 FKBP11 VIT SLC26A8 GAB2 PARP14 AGAP1 MAN1B1 SNED1 FAM32A TAS2R5 SLURP1 INPP4A PCLO TOPORS S100PBP TRAPPC12 EML1 PFKFB1 MICAL2 PAPPA MPND SVEP1 ACSL4 CD36 PRKG2 SIX1 FAT4 CATSPER2 IBSP LRRK1 DGKK L3MBTL2 ASAP3 SPATA31G1 ZNF800 GALNT5 BRCA2 ZNHIT6 PCDH11X UGT2B15 ARPP21 SLC38A6 SH3BP4 RUSC1 DUSP16 DNAH8 SEZ6L2 TCF12 LRRC32 OR52E4 PRKCB ARHGAP5 PITPNM3 SZT2 CLEC3A ZMYM6 KIF6 ERC2 TECPR2 NUDT14 GARRE1 P2RY12 MUC4 CREB3L3 GBF1 RBM20 VAV3 CNGB3 FAM209A LOXHD1 SUSD1 SNX11 BPIFB6 SPTLC3 MYL5 PATJ KRTAP6-1 RNF169 SCEL TRIOBP DAGLA ZNF814 LRIG2 PCDHB8 SCN7A DIAPH2 UBLCP1 SLITRK2 TAF3 RYR2 XRCC3 AMDHD1 KIF4A CPEB4 SMCHD1 EPB41L3 MYO18B FRMPD1 ASXL3 HAP1 FES EIF2S3 MSL3 TEX55 DCAF4 PIK3CB OR2B3 NDUFA6 FAAH2 IGFBPL1 KIF5A FLNB DHPS ALDH1B1 OR13H1 CHRD KAT6B ACTL8 ABCC9 MYMK SHANK1 CST7 STK11IP SMC1A FARSB DYNC1H1 CD8A DCTN3 ZNF45 TNN MASTL NOL11 BPIFB3 AXIN1 C12orf42 LAMC2 PABPC5 TRPM6 FBXO41 PKP1 VWDE NLRP12 LYVE1 HSD3B2 DRC7 GOLGA3 APAF1 LPIN2 NUTM2G CAPN9 SLCO5A1 TMEM132D KRT33B DCHS1 ITGA7 PTPRM TAF2 TBC1D23 SERPINA9 LZTR1 CDK5RAP1 SCIN SHISA7 FREM2 MANSC1 YWHAH TSPAN32 CFP TMEM121B SHB TGM7 MEGF8 LRRC71 ASIC1 PRSS16 KSR1 RFT1 CD274 PCDH11Y ZBTB16 DOCK4 SDK1 ABCA2 POP7 ERICH1 DCHS2 CDK18 SHANK3 SEZ6L ZNF160 RP1L1 CP ERCC5 LAMB2 TPM2 CIZ1 AKR1B10 ETNK1 ZFP57 NTNG1 DACH2 MCM5 CAMSAP1 RAPGEF6 THOC5 KLC3 ZP2 TTC12 SEMA5B GK2 MISP MIA3 GREB1 PSME4 DMD BCLAF3 JCAD FBXL13 SEC23A NAA11 DNAI1 PHF6 OR10K1 CEP78 OTOGL NLRP14 AQP6 OBSCN GPR37 MCHR1 USF1 CCKBR RANBP2 RREB1 SPTAN1 AP5B1 CLTCL1 BIRC6 MORN3 DELE1 AHNAK HTR4 PLEKHB2 TTLL7 PCED1B ELP4 FANCI NCAPH SLC6A14 MYO16 CNTN3 PTCD3 ADCYAP1 AGTR1 TPD52 LCA5 ARFGEF3 NDST3 PKHD1 SEZ6 C11orf24 FBXO8 MACROD1 MDFI FCN2 TG FOXD3 DGCR6L TNS3 OR2T27 NTSR2 AMH ZNF395 SLC47A2 DPM1 DOCK8 CFTR ICAM5 ZEB2 ZNF623 CASP8 QTMAN CDK16 CYP2F1 PXMP2 NELL1 LLGL2 SLCO4A1 ZMYM3 SLITRK4 FMR1NB PRRG1 BARX1 GRIK2 DENND11 MTCL2 SLC9C2 KAT6A ABLIM3 IFNK C1orf141 FOXS1 MROH7 SYNE1 TMEM130 CLEC14A GOLM2 ZFYVE27 PRMT1 NPAS4 OPRM1 NEMP1 MPP1 ELP1 GP2 METTL14 BRD1 TIPARP ARVCF SEL1L2 TBPL2 NPY5R FAAP24 CHEK2 HMCN1 PROB1 OR6P1 AFF2 GAL3ST1 FAM91A1 RPS6KA6 SLC5A7 ACSBG2 FGD1 KCNJ8 DSG1 SLC11A1 TRPM3 DCAF12L2 DCAF4L2 ARG1 ZNF721 CUL7 SLC31A1 CNTN2 BRINP3 INPP5B SMPD3 IRF2BP1 FBXO28 PTPRU TTN CABIN1 PDCD7 MTRR ANKLE1 GAGE1 AVPI1 NELFA VEGFC FAM234B TOX2 BBS12 ATP6V0D1 PPP1R1B KAT8 ACVR1C DPYSL2 PCSK5 EYA1 CALHM2 EXOSC3 TEX264 SEMA6A CACNA1E BCHE MAPK11 HADHB DOLK OR4K13 ZNF208 SMC1B MICAL3 ARMCX5 LARGE1 ADD3 ZSWIM8 XRCC1 WDR7 SERPINA12 ARID1A GUCY2D CYP4F3 PMEL SDK2 EPHB1 ATRX PCDH12 STARD8 BAZ2A CAMK2B SHC1 DGKZ RGS3 OR2D2 DYNLRB1 MYO3B CLIP2 NOS1AP OCRL CLDN23 NEK1 TAMM41 CNKSR3 TRERF1 DCLK3 RAI2 ZBTB14 TACC2 PAQR9 ANKRD52 DAB2IP ERMN SMG6 MAGEL2 CPED1 OC90 CEP250 SLC5A4 OTOG YY1AP1 CUL5 MFSD2B ZFYVE26 TNMD ASIC4 TRPS1 SELENOS PTCHD4 MBLAC1 ST3GAL4 SLC60A1 RNF215 MYLK KIAA0408 BMP15 KLHL1 CWF19L2 UBA3 ALG8 RTL9 MON2 PTPRB PLSCR4 RBP3 OR10C1 CIMIP4 FBXO10 CACNG2 HELLS LCOR NEFM FAM241B AHNAK2 KIF14 ACSM2A DNAH9 LRP1 STAT3 ARAP2 ORAI1 CCL1 C1RL GCAT CABYR HEATR5B ZSWIM2 EYA2 TTLL5 PAPLN CECR2 GSKIP SEMA6C IL1RAPL2 ADGRV1 LMNTD1 ELL2 PCM1 GLI1 FXR2 ESRP2 ELAVL1 TNRC18 WNK1 SLC35E4 UBR4 JARID2 ZNF467 FAM47E SYNPO USP9X GALNT1 TLR8 LMOD1 GRIN2A ALX3 RBM10 INHBA WDR46 PDE1C TAF1B RPS6KA2 GLRX5 EPC1 NLRP1 CSHL1 TMPRSS3 SNAP25 OR4S1 CD101 KIAA1614 ACTN3 KIRREL1 EFCAB11 CD163 PLA2G6 NRP2 MSANTD4 MKS1 PTPN23 WBP11 EML5 ELOVL3 PRMT5 SMPD2 OR10H1 DYNC2H1 GIT1 P2RX7 ACO2 MTMR3 WSCD2 DPY19L4 TDRD6 VPS16 STARD10 SBNO2 WDFY3 PCDHB10 OR10Q1 KCNT2 SLIT2 SPATA2 ZNF750 LRTM3 TAF1L SPATC1 SLC28A3 C3orf52 C1orf94 SHANK2 TEP1 SPATA6L OR13D1 CCNG2 KDM6A TENM4 WNT2 NME8 IGSF10 RGL3 RASAL1 SLC24A4 ATP10B GCM2 TAAR6 DNAH7 NFIX TRIM44 ETV4 DMRT2 SLC40A1 WDR81 ANKRD62 EMCN CALCOCO1 CAPN10 KASH5 EYS COL6A6 KCNK10 C1S PXMP4 SLC24A2 ZFR2 HELZ2 ZSWIM5 SPATA31D1 SLC25A18 MATN4 PDK3 TBX20 APOBEC3D TEAD2 GPC4 CDYL FAM120A SYN3 GPC3 ADGRG2 ZNF239 COL27A1 HYAL2 WWC3 CHST13 RABGAP1 RP1 ARSL TRIT1 FCGBP VSTM2A SF3B3 MVD TANC1 ARSF LILRB2 ALDH18A1 PLXNA3 CYP4F8 SCN4A SPHKAP MYO9B CKAP2 ZFPM2 CLIC5 KNTC1 MTRF1 NYNRIN RASSF7 LIPA PI16 POU4F2 OPN5 ANKRD27 ASIP ZC3H18 PRRC2B PAPPA2 RSPRY1 SLC12A5 RRBP1 BRD10 GGT5 TUBB4A TAS2R30 RPS4Y2 HOXB13 EIF2AK4 RABEPK TEX13A MYH3 GNAS COL1A2 CETN1 MCF2 GP5 XIRP1 CCDC112 GJC1 ADAMTS14 BRCA1 DPYD CHD7 STRIP1 RAB35 SLC26A5 DIDO1 KLHL35 APOB TSC22D4 TCHHL1 CFAP36 NLRP8 ZNF217 LBH TP63 MYH15 ASXL2 DST DNAH6 MYLK4 CRX OR2C1 HNRNPUL2 RBMXL3 KLC1 PRSS1 SETX LAMB4 WNT3A PSD3 SEC24B SYNGR1 CLEC1A TDP2 PDZRN4 PPP6R2 NF2 ALKBH6 NOP2 SCARF1 LRRIQ3 PCDH10 DDX43 PKN3 ZBTB21 CILP2 OR6C2 FAM222A CNNM2 GASK1B EDA2R NAT10 LAMA1 AKNA NKD2 GYS2 NRAP BIRC7 APOL3 DAPK1 NAV2 SNAP91 CUBN CFAP65 H2BW2 CRTAC1 LRGUK CENPF CALHM6 ZNF528 MORC1 ZNF385A WASF2 ZNF717 PLSCR1 CEP128 GCM1 MALRD1 ZNF831 TMEM187 EIF4G3 TSKU C6orf89 CCDC33 NGDN IL38 NTSR1 IL13RA2 ATP13A3 ANKRD10 KIF24 MICAL1 PTCH1 ZNF782 KLHL10 INPP5D KCNMA1 PRAG1 ZNF484 ELOA2
